Paper: PMC10104905
Gene lists read by software from the paper's tables and supplementary files (Rummagene). Names were converted to human gene symbols, whatever the organism studied; row order is not kept.

Column: jci-133-165208-s011.xlsx-A_-_T2D_LSD1bound_pcHiCgenes-Table_S5_Related_to_Figure_6_Promoters_interacting_with_sites_containing_T2D-associated_variants
Caption: Supplemental table 5
Genes (974): C8orf44-SGK3, POU2AF3, LIAT1, NES, H2AC8, WDR77, PDE7A, PPP1R42, REV3L, GTF3C2, H2BC3, MAP3K12, RAD54L2, BCL2L14, PIK3CA, FIG4, TSSK4, NCOA7, POLR2A, ZNF345, FAM110D, USP5, SLC35G6, ROS1, SEC24D, RDH11, H2BC11, RNF25, SLC51A, SNORC, OR10AD1, NFKBIL1, STXBP2, TMEM59, STXBP6, OTUD3, NPHP3, ANKRD39, ADAMTS2, EIF5, ADAMTSL3, ANP32D, CNEP1R1, DCP2, MCRIP1, RPS13, SOX4, MICB, FGGY, ABHD4, CCM2, MLXIPL, TPD52L2, CEP85, UBE2D3, NAGPA, LRMDA, ABCF3, STX16, ZNF225, PPL, LRCH4, NUDT6, VTI1B, DUSP16, RSPH6A, PDIK1L, CD68, PHB2, TMEM214, MCF2L2, PPP4R1, PRAC1, SREBF1, COX17, SLC4A7, SPSB2, SLC22A5, THAP2, STPG3, UCN2, ABHD16B, H4C4, CDC25A, MIS18BP1, PPARA, SART1, COX7A2, CLCNKA, MANBA, DUSP12, DOC2A, PGLYRP1, CIMIP6, B4GALNT1, TMEM238, TGOLN2, BTAF1, H2AC14, SETMAR, SPATS2, PGAP1, PDE8B, CHCHD5, CLASP1, SRMS, KRTAP29-1, CNP, SLC38A8, SAP25, OLFM2, FAM47E, H2AC21, SEC14L5, RDH13, BCKDHB, SOWAHA, SERINC3, AKAP19, NAB1, TRA2B, ENHO, SLC44A1, SRSF9, SF3A2, ARID5A, WHAMM, GID4, HDGFL2, AP3B2, PFKM, TAF1C, HES7, TRIM4, H2BC13, H2AC12, HLA-DOA, PRR5L, TMBIM6, BCL9, ELF5, STX1A, IL17RD, ITGB7, ABHD16A, LYZL6, EHMT2, TRAPPC8, VPS37D, C1orf162, GLIS3, ANKRD55, IL4, SCRN2, NUDCD3, PARL, LUC7L3, UTP25, PPP6R1, TERF2IP, H3C2, C1R, PRMT5, KIRREL3, DNAJB6, ALOXE3, BAIAP2, PDE4D, SLC44A4, COPS7A, ATP6V1C1, RNF150, OSGEPL1, APOA2, ZNF213, MOV10L1, MFHAS1, PPP1R2, C1S, PDE11A, ACAP2, LRRC59, PPM1G, DYNLL1, ACO1, HAX1, ADAD2, TMEM95, ZRANB2, MYRF, PEX13, SLC45A4, CCL16, IL5, CDC37, NT5DC4, SAXO6, ABCC3, COL27A1, EPHB3, C6orf15, DCDC1, DESI2, TTLL3, ZNF365, TRIO, CPEB1, RFX2, H4C12, BLK, PDE3B, CD302, UBE2B, LMO1, TARBP2, LPIN1, SRARP, ARFGEF1, ZNF778, BTBD1, H2BC14, ZNF155, ATP6V1G2, ACAP1, VAMP4, CLHC1, IFT122, MAPK6, NPB, FXR2, TOM1L2, CTDSP1, PPFIA2, CDK17, ACIN1, CLDN4, CD52, ATPAF2, SPACDR, TNIP1, NIFK, PLCD4, NTRK1, PFKFB4, UBAP2L, QRICH1, PRLHR, SCN2A, HOXB13, XXYLT1, FKBP3, H2AC11, ELP4, POU1F1, SUMF2, SEMA4C, PIK3R3, LY6G6F, YTHDC2, HMCES, ANKRD46, NXN, COPS5, ZSCAN21, HDAC4, SSBP3, LPP, SLC17A5, PSMC3IP, CA14, MRPL10, PEBP4, CAMK1, WWC1, HORMAD2, USP37, DEFB136, ADAR, GPR22, ACKR5, CLINT1, TSPAN1, TM9SF1, COL7A1, TUB, IVD, NELFB, BLVRA, GPR19, EMB, SLC9B1, NEU1, GPN1, GJC3, RCN1, B3GNT8, HMOX2, MYO1A, CATIP, H3C4, FBXO6, ASPSCR1, CIMIP2A, EOMES, FMNL3, FBXO44, POR, VPS45, FBXO33, GJA8, KRTAP16-1, ISL1, ANKRD31, SLC17A6, ZBTB4, NAA60, FBXO11, XPO7, NDUFB5, CCDC61, ESRP1, TMEM39A, POPDC2, PSMC4, DMKN, TSN, ASAP1, RNF38, NEK10, AHR, NTPCR, ZKSCAN3, PAXBP1, DEFB134, DSP, CEP57L1, PCCB, RASA1, TAOK2, BEST1, PRICKLE2, DOCK9, DENND2B, KHNYN, ATL2, SLC1A2, JADE1, RBP5, POLR1B, TOMM20, SRP19, NAT14, RDH12, AK9, CCDC34, TNFRSF1A, CHFR, DIP2B, SYT7, KRT31, XTBD1, CLSTN3, MMADHC, RPL28, PPP1R27, FZD6, H2BC17, FAM47E-STBD1, ZNF384, TCEANC2, FANCM, PSMD12, APIP, MTIF3, CAPN5, HMGCS1, ARHGDIA, KRT15, FXYD3, CD9, KCNH4, LALBA, APTX, TPD52L1, KRTDAP, ZNF3, GAPDH, MSL2, AP3S2, EIF4A1, DMAC2, CYP3A43, DCAF11, H2BC21, SMTN, SCNN1A, KCTD11, VAMP1, MAML3, CEP44, GADD45G, FAM107A, POLR1D, IRX5, BRSK1, RUSC1, MPZ, TCP11, INTS3, HSPA1A, SEMA5B, RPP25L, KARS1, DNAJB11, EPS8L1, ORMDL1, SH2D2A, MTIF2, TOP2B, HIPK1, C1QL4, NCK1, SOCS6, HCRT, NDUFS3, CFAP126, BCS1L, HIRIP3, NELFE, ALG3, EIF4A2, RERG, FGFR1, ZNF628, CHMP4A, DDX56, FSD2, SESN1, RPS27A, TMCC1, CYP3A4, SOX15, BCL7B, TRIM7, CAMK2N2, CD44, TP53INP1, OSCP1, NYAP1, SH2D6, FBLN7, DNAJC22, TTC14, ACADS, ABCB10, IFT172, POGLUT1, ARL15, MRPS30, GIGYF2, CENPP, ASCL3, INTS8, ERCC1, EML6, NNMT, IPPK, ELMOD3, PSORS1C1, H2BC12, ANKH, BDH2, H3C10, LSM1, SKIC2, OXA1L, DCAF16, MEAK7, HSPA1L, ADAMTSL4, MLEC, C14orf119, ARHGAP19, HDGFL3, SNRNP48, TEAD2, ARL16, P4HA2, CFAP418, MESP1, SPTLC3, RETSAT, CLIP2, DDC, ATM, C1RL, SESN3, HIVEP2, HLA-DMA, RFC4, DOC2B, INO80E, KLF7, ZNF710, PRCC, RPS17, KDM1B, DOK2, PI4KA, WASF3, ZNF263, ITPRIPL1, NHLRC1, ETV5, EMG1, FZD3, FAM187B, TMEM222, MERTK, DKKL1, CDK5RAP3, CDC50A, SEZ6L, COG6, CHI3L2, ZMAT3, MAPKAPK3, RTTN, SMARCA4, PNPO, P4HB, H1-6, KRT19, LNX2, HOMER2, TMEM161B, H4C9, PSMD6, SGK3, H1-7, BUD23, SPECC1, BCL6, ECE2, NUP98, CCDC82, ANKRD40, BOLA1, CD59, CDH15, STIM1, RIC3, LYLDT1, CLPX, EIF2AK1, SENP3, ARID1A, ICAM2, DDX39B, UBLCP1, CDK14, EEF1A1, CISH, SLC45A1, ACTR2, GCKR, EFCAB12, VOPP1, ZKSCAN1, UGGT2, HAPLN2, C11orf65, ZC3H8, PDHX, POP5, C11orf16, RHOG, ENDOD1, BRPF1, H4C13, LRRC23, FBXL18, KLHL28, HLA-DQA1, IMMP1L, ZNF142, PPIP5K2, PUS10, BRD7, VEPH1, ASB8, AJUBA, HGS, CDCA3, RTN2, RAD18, AOPEP, MBD4, GCGR, WFIKKN2, ACAT1, BAZ1B, TIGD3, HSPBP1, NLGN2, PCYT2, NDUFAF6, LHFPL6, ELL2, MRPL51, PEAR1, GPCPD1, CBLN3, KBTBD4, ZDHHC19, CIMIP5, PLA2G1B, TSC22D4, ARHGDIB, DZIP3, VCPIP1, TMED4, ZNF597, GMCL1, DCAF12, PXN, BSND, CDH24, H2AC13, HDAC9, QSER1, UBXN6, MPDU1, SNX17, UBE2Q1, HNRNPLL, SCARB2, CAVIN1, TMPRSS13, ATF7IP, SCAMP2, SDHC, PEX14, RIMS2, ZSCAN31, KIF12, THADA, GIN1, CFAP91, H2BC5, RBM45, KAT2B, PLXNC1, GLS, PTK6, MRPL4, RBM15B, ZNF827, IGFL4, SH3BP1, PDCD7, DDX18, STK36, TROAP, SPTBN1, H3C3, PAM, B4GALT4, VASP, PGAP2, CHTOP, UBL7, TMEM270, H2AC16, RBM4, TNNT3, SNAI1, PPM1N, TNNT1, HSPB7, POU5F1, IDH2, SHBG, HIF3A, ILF2, TRIM27, B4GALT6, PSMA2, NRBP1, SYNPO2, FASTKD4, SHLD1, PPP1R12C, GGA1, CYB5R5, PIEZO1, CACNA1D, INSRR, CDKN1B, NRL, MYO1G, CSNK1E, CHMP2B, SGPL1, MYO1B, GTF3A, NPAT, UNC5B, TRIM35, DNAJC30, TIMM22, ZNF516, PLN, ABCC8, COA1, NPFF, CCDC121, EIF3M, TTL, CSK, RIOK1, LYPD6, AKIP1, FBXO8, APOLD1, PKIG, KCNJ13, SLC9B2, RAI1, PDGFB, SLC6A6, CLK2, AFDN, CSPP1, GREB1, FRYL, TOGARAM1, DNAJC28, PTK2B, CLU, C15orf40, IFFO1, RNF181, DFFA, PRPF39, IL20RB, VEGFA, RHBDD2, NIPAL3, MTMR11, ALG1, SMCO4, TUBG1, C2, PAX6, C11orf91, ICAM1, C5orf34, DCP1A, IRF1, H4C11, ZNF790, SMARCA5, NCOR2, NNT, TOMM40L, IFNAR2, NEMP2, CSRNP3, UNC119B, RBBP8, TPMT, LTBR, DNAJC24, ATP2A3, ACOX2, CMIP, MYORG, SMNDC1, RIN1, TTPAL, FBXO2, ANAPC11, SLC16A13, NFKB1, MRPL47, FBXO40, PDE6H, MLC1, CD79B, REL, PEX26, LEAP2, FAM219A, ZBTB26, PGRMC2, STPG1, CAPG, OR2AE1, CBX7, RAMAC, RAD50, FNDC4, MYO3A, NCAPG, SLC25A25, CYLD, AZGP1, RNF212B, HBP1, TMEM256, CCDC184, JRKL, DOT1L, PNMA8B, TBCCD1, EIF2B4, TMEM65, CNOT9, FGF17, KCND3, NCAPD2, JUN, MSH6, UBXN11, UBE3C, FOXN2, TMEM108, MARCHF5, DCAF1, PLEKHJ1, COMMD9, MRPL37, RBM4B, ENO2, P2RX1, FBXO24, COX20, SLC38A9, PRR29, AFG2A, TMEM9B, SNAP29, RPL27A, AGTRAP, SENP1, TM6SF1, PAK6, LRRC46, DORIP1, MACROD1, KRTAP17-1, STAG1, SLC35G2, CLASRP, H1-5, CCT3, H4C8, HCN3, FNDC11, ARID3B, ZDHHC18, CFB, ARPIN-AP3S2, TASOR2, WIPI1, PLEKHF2, CAGE1, ANPEP, PDHB, RTP2, MDP1, SLC7A8, RNF7, TEAD1, CETN3, IGF1R, MCC, INCENP, PLXND1, SPMIP6, MYEOV, PMS1, ERCC6L2, STAT5B, RPTOR, MFSD1, SLC11A1, H1-4, MYBL1, S100A2, UBR5, ATP5PB, CCL14, SLC22A7, BTNL2, RETREG3, CKAP5, MYSM1, RPS6KA1, DAPK2, DEFB135, SLC20A1, TEX2, NPR1, DNAJA1, ARID5B, DIPK1B, ZNF786, SRRM3, FARP1, ECM1, CDKL3, SCG3, ZBTB39, DNAI1, CALM1, SANBR, ATN1, PNMA1, DAD1, MMP14, CUL9, H2AC4, SLC27A3, SLMAP, DSEL, KRTCAP3, BAG4, PSMA1, HMGN4, OGDH, RSPO3, PDLIM4, CTSB, LPAR5, PTPN1, CIAO1, CDIP1, CUL5, IL17REL, ALYREF, FAM219B, TMEM127, SSC5D, TTLL6, STK24, CPEB3, H3C11, CHMP6, MRPL32, CRABP2, METTL13, H2AC20, PAIP1, ZFC3H1, SLC22A4, UBE2I, ADORA3, H2AC17, MICAL3, PLEKHG6, ERI1, EPCIP, ATRIP, RAB13, TLE5, CISD2, MTFR1, RPS27, CHRNA2, GRAMD4, DAGLA, NAIF1

Column: jci-133-165208-s008.xlsx-D_-_LSD1i-Regulated_Human-Table_S2_Related_to_Figures_1-6_Differentially_expressed_genes_and_gene_ontology_terms
Caption: Supplemental table 2
Genes (548): POR, RUSC2, DLGAP4, TBC1D4, KLHL21, RRAGD, KLHL42, IL1A, NAMPT, TMEM132D, XPOT, MYC, ASNS, SERPINB7, SNX30, RNF187, ANKRD27, NPC1, GRIK4, TAB2, INF2, MAST2, CEBPG, SP1, RASGEF1B, RCC1, ATXN2L, SCML1, MARK1, CDK6, CTH, ULBP1, HYOU1, SLC43A1, UPP2, PKN1, CRIPTO, NFIL3, NEMP1, PGA5, PPM1K, CXCL2, AFF4, TRIP10, MYO10, TNFSF15, HRK, BBC3, NEU1, HSPBAP1, GDF15, OLAH, FMNL2, DDX4, CLCN7, HKDC1, ZNF608, RENBP, ATF3, IRAK1, NUP50, SLC38A2, SACK1B, ARHGAP32, OSER1, DRD1, CPLX3, MAFG, MMP1, RNF144A, ARG2, CATSPERD, STC2, EGR1, WWC3, HMGB2, EIF4EBP1, LCOR, FDFT1, FN3K, ENTREP3, AXIN1, ZBTB34, CYP2C19, CSNK2A2, LAMB3, KLK13, TNFRSF10B, KLF3, CERS4, ZC3H12A, GOLGA4, DVL1, MGAT5, PSAT1, HIPK3, PGD, CACNA1I, TRAK2, AMPD3, PKD1L2, DOCK11, LRRC2, TMEM255A, FRAT2, SPRY2, VIM, PIM1, TFCP2L1, PPP1R15A, OGA, PDP2, HMOX1, HSPA1A, IFRD1, LONP1, NIBAN1, SPX, PPP4R4, KCNE4, LIPG, IGDCC4, ABL2, SLC3A2, SLC7A5, SESTD1, PHLDA3, RRAGC, HECA, PRKCH, PPM1E, LMO4, MAGEB17, FADS1, NAV3, POLR1D, SOWAHC, ICOSLG, PLEKHO1, PCDH1, CLCN3, ITPRIP, ZNF165, SYT14, PTPN3, KCNK4, TRIB3, CSGALNACT2, SYNJ2, TFPI2, IDI1, AQP2, FGFR1, SMIM29, ELOVL7, CDKN1A, DGKH, YPEL2, SLIT3, DDIT3, THSD7A, SP140, PLIN2, PANX2, KLRD1, CHI3L1, CRH, FOXO3, UAP1L1, KLF4, RORA, AFF3, SUCO, HSPA4L, LPIN2, BACH2, H2AZ1, ID4, PPP1R15B, CSF2, SACK1G, SPTBN1, DUSP16, SP5, IER5, EGR2, NCR3, DNAH17, MTCL2, NRF1, RNF38, PPARA, MAP1LC3B, SAMD4A, BLTP3A, EDEM1, SLC16A13, ADM, SWAP70, CSRNP2, AGAP1, HMGCS1, TRIM67, SEL1L, FNIP1, SLC43A3, SLC6A12, CEACAM4, SLC22A15, B4GALT5, CXCL6, TTC6, SLC6A15, HSPA13, IDH1, CDK18, EXD2, MSMO1, MGLL, TMEM154, CLGN, OSGIN2, RRAS2, HERPUD1, ZNF460, SIRT1, ZZZ3, FBXO32, ANKRD12, CLIP4, PACSIN2, FGF17, OPTN, SLCO4C1, GABRA2, RAPGEF1, INSIG1, NSG2, PELI2, CABLES1, NR0B1, IL24, UPP1, RNF44, CXCL8, ZMAT3, ADH4, SH2D5, TMEM213, RAP2B, MEF2D, LONRF3, WBP2, CFAP100, ERN1, SPART, MAP4K4, PIM3, ERRFI1, SLC7A1, CTSK, SPIRE1, AARS1, CCDC88C, FBLL1, KLF11, FABP3, ZNF697, TSHZ3, CRYGN, SHMT2, NLRC5, SMCR8, SIRPB2, CA1, CTSL, ESRP1, PRDM4, RTN4R, INHBE, HK2, POGK, SLC19A2, DRAXIN, SEL1L3, LPCAT1, PPP1R18, FTL, NKAIN3, NPAS1, NBPF11, BRD4, IRAK2, CSF1, ANKRD40, HSPA1B, CXCL3, AEN, MVD, KCNB2, ATP6V0D2, SLC5A3, RAB39B, RAPH1, PSD2, CCL20, TTC39B, TMPRSS11D, C20orf203, ST3GAL5, IER3, GXYLT1, MKNK2, CPNE7, HSD17B7, CEBPB, PLA2G4C, LMAN1L, LHFPL2, FBXO30, ARHGEF37, PCSK9, NCR3LG1, ACVR1, CYP51A1, DHCR24, E2F7, FOXRED2, STX3, EIF1B, MSANTD3, MIDEAS, CREBRF, SLC7A11, KBTBD11, GCLC, SEMA6A, SEPHS2, FAM219A, FGF8, ANKRD33, TMEM38B, CD55, BEST1, CCNG2, ABHD4, FTH1, CLCN6, HLF, SCD, HERC4, JAKMIP3, ANXA1, PHF3, WEE1, OTUD1, ZNG1F, KLHL24, EBP, TFE3, DVL2, NR3C2, UGCG, GREM1, MUC19, LURAP1L, FRMPD4, COL8A2, IL1RN, EIF3A, SULT1A3, TBC1D15, GPT2, SMG1, TULP4, PER3, DLGAP1, PTAFR, MICB, FDPS, C12orf56, FOXP1, NEDD4L, NEDD4, FNIP2, CYP19A1, MAFF, ARHGEF2, GCLM, OPHN1, TKT, GEM, FEZ1, MME, MEGF11, KLF7, BACH1, TENT5B, MAF, RHOBTB1, BHLHE40, IRS2, DDX39A, LAMP3, PRLHR, RPS27, CBS, KLF6, BCL6, CIART, PHGDH, SPAG9, AGO2, HMGCR, CBL, NSDHL, AKAP12, CLEC18A, ZNF286A, DHCR7, JUND, SNPH, TRIM56, SLC38A1, SESN2, CAMSAP1, RASGRF2, DUSP4, LSS, CARS1, INSYN1, LPIN1, CIC, TNFRSF14, YARS1, GTF2H1, TRIM16, ATF4, ACVR2B, SLC12A7, CTNS, JAKMIP1, TCEA1, MID1IP1, SLC20A1, RND3, OSBPL8, SQLE, KCP, CA10, LONRF2, VEGFB, CNNM1, SOX11, TXNRD1, CDK2AP2, H2BC17, SIAH2, LAMA1, GTPBP2, JUN, NUPR1, TAC1, NETO1, TFAP4, HMGA1, FOSL1, CXCL5, ABCB6, SREBF2, MAP1A, PTPDC1, MTSS2, FRAT1, ERBB4, MBP, SNX9, GNPDA1, CDH10, MED13L, CDYL, SAMD5, ILRUN, GAB2, SLC39A14, RIPK2, MT1M, RAB32, ZNF292, FASN, P2RX7, ARHGAP35, C4orf51, DUSP5, FRMD1, RBCK1, MT2A, CHAC1, MYLK2, IL6, LDLR, TNFRSF11B, ADM2, KLF15, LIF, TMEM45B, CDV3, SEMA3E, ADAMTS9, SH3TC1, LILRA1, PLEKHM1, DDIT4, PATL1, SQSTM1, FOXQ1, RAB3IL1, PLEKHH2, NPR2, CEP85, IL6R, MEDAG, PLCZ1, SRXN1, SLC25A25, CCDC93, CLCN5, UBAP1, TMEM65, CD274, MYCL, PLEKHF1, AKNA, STK40, ABCB1, MAP1B, TRAF1, FLCN, DAB2, PPM1H, PPM1A, CXCL1, CCDC149, GNA13, FUT1, IGF2R, APOL6, ALDH1L2

Column: jci-133-165208-s008.xlsx-D_-_LSD1i-Regulated_Human-Unnamed_1
Caption: Supplemental table 2
Genes (510): MYL4, CDH22, BCL6B, RRAGB, DIO1, COL5A2, PLCE1, PROS1, HLA-DRB5, TSPAN11, VTCN1, FBLN7, ALOX5AP, EFHB, SRGN, ODAD2, ADGRF1, TPRG1, CFH, NOS1, GAMT, SELENBP1, C11orf21, SLC25A34, VSIG4, GJB1, FCGR3A, CLEC14A, TGM2, CCDC89, BRIP1, ABCC8, CACNG4, HABP2, TUBB4B, MYCBP, HLA-DOA, VWF, MMP28, KANK4, RTL8C, CDK15, CFAP144, ISLR, SASH3, EMCN, NUF2, CAPN6, SCARA5, F2RL3, CDH5, PODXL, NLRP1, GASK1B, IFITM3, MXRA8, LILRB5, TNFRSF4, CCDC169, NUSAP1, CENPE, SACK1D, CLEC5A, ARL3, CDKN1C, TAGLN3, ADGRE1, LAMA4, PLK4, APOL3, DDC, CA4, S100B, HAS2, LDOC1, MXRA5, HJURP, REEP6, ADORA3, LYVE1, EPHA8, RYR3, PSG8, CLEC19A, CALCB, CILP, SFTPA1, MEST, KLF10, TMEM273, PCDHB4, LRG1, FMOD, SFTPA2, CRP, RBP1, GATM, SLC4A4, SLC9C2, ADGRF5, KIF11, COL5A1, RCSD1, TCN1, NKX2-3, COQ3, CENPF, CPA1, RBFOX1, CDK1, DOK2, NOX4, CCDC39, ECSCR, CSRP2, NRARP, ALDH1A3, PLVAP, PTPRB, C22orf42, KNL1, NEURL1B, HTRA1, GCK, IQGAP3, VCAM1, POSTN, MUC3A, POU2AF1, IL2RA, SLC17A6, COL27A1, ARHGEF3, SULF1, ALDH9A1, RARRES2, COL5A3, MS4A6A, LYPD1, SEMA3G, ENTPD3, LST1, HEPACAM2, NEUROD1, SERTM1, DIAPH3, BRS3, FLT1, CRYBA2, DUOX2, APCS, SPON1, VSTM4, PRELP, FUS, BARD1, WDR54, PLAT, CFC1, PDE6C, DPM3, CLEC10A, PRSS1, ADRA2A, TAGLN, NREP, SLC2A5, NME5, FOXS1, MGP, TK1, CD5, EID1, PKNOX2, COTL1, CD74, CNP, ALDH7A1, CEACAM7, SCARA3, DLGAP5, SHCBP1, PRPS1, CYP4F12, CDC20, SHISAL2B, ITGB6, SLC4A8, GBP4, CHRNA5, MYCT1, OLFML2A, MAP3K19, PLA2G1B, GIMAP8, FCER1G, TPPP3, HLA-DRB1, TP53I3, HK3, RBM3, ADH6, NKD1, CFI, MAGEF1, RNASE1, DAPL1, PNLIPRP2, TP63, CRIP2, BGN, ZWINT, SDHAF4, CALHM5, CASR, TUBB, PYCR3, DTL, NRG4, SLA, HTRA3, CSF1R, CRISPLD2, CD226, ASPM, IGFBP3, TSPAN1, ADGRL3, MMP12, EYA2, LRRC34, IGFBP5, CD1D, H1-2, MUC1, KIAA1755, UGT2B15, PCOLCE2, MTHFD2L, FBP1, SRSF7, C1QA, RHOB, MELK, CMKLR1, LILRA5, TIE1, RPGRIP1, TPX2, SHISA7, PPP1R1B, UBE2C, CEP55, KIF19, MYBL2, RGS5, DZIP3, THY1, FAM111B, SLC22A10, GPD1, CFTR, LCK, GTSE1, BBLN, TP53I11, P2RY6, TBC1D26, GSG1L, CPA4, ASCL2, GSTA1, GPR141, UGT2A3, SELE, MYCN, MAFA, ARHGEF15, CD84, SFRP5, COL1A2, CXCR4, GTF2H5, FGFBP3, STRA6, ANPEP, ALDOB, OLFM4, SLCO2A1, FPR3, SRSF3, MPP4, COL9A1, STARD6, F2R, IDH2, KDR, MECOM, PDGFD, SCGN, CDC25C, FPR2, DIO2, SPARCL1, REG3A, COL1A1, UHRF1, PARPBP, BAIAP3, PCDHB3, IGFBP6, SYNGR4, ECM2, VCAN, CTRB2, LFNG, NID2, IRAG1, GSTA4, LUM, LHFPL6, PCP4, CUZD1, BTBD17, VDR, CCR3, CHODL, LEKR1, RARB, PLCH2, TOP2A, TUBA1B, ADGRG7, GPX3, CD248, NTM, HCAR1, AP3B1, MMRN1, ST6GAL2, GNLY, FCGR2A, FSTL3, TNFRSF19, SPINK1, KIF20A, KIF14, CPA2, TSPYL4, LGMN, ERP27, CFAP54, CTRB1, ADH1C, TMEM98, TENT5C, ITGA2B, GYPB, KCNK16, ARRDC4, LAMP5, C1orf141, RASL12, ACADL, CEACAM21, PCDHB16, LRATD1, ENG, NIPSNAP3A, NAALAD2, METRN, C1QB, CLEC11A, THBS1, PEX39, LAIR1, MKI67, REM2, TMPRSS6, SYNDIG1L, CCDC184, CEL, CD180, C5orf58, PCDHB10, FANCD2OS, EPHX2, TMPRSS15, MAGEE2, NCAN, AHCYL1, NDUFB1, LAPTM5, H2BC21, TSPAN15, CFAP299, DLL4, HAPLN4, CYP1A1, REG3G, ACTA2, CLDN9, CFAP47, P2RY12, CPB1, OR2I1, PCDHB5, FOXF2, SPARC, PCDHB14, CCN4, EXO1, PIMREG, RHOV, HSD17B8, AQP1, MYBPC1, IL19, ERV3-1, FGL1, OLIG3, GLP2R, ESCO2, OLFML3, TUBA1A, S1PR5, ENPP3, TG, GFUS, ANTXR1, FUCA1, C1QL1, HOXA3, MAFB, CPS1, RRM2, COL3A1, FGA, TAF7, LYZ, ACVRL1, EPM2AIP1, DMBT1, IFITM2, TXNIP, FGG, CD93, APCDD1, SMTNL2, GLP1R, AVPR1B, GP2, CLEC7A, RGN, SPEF1, PNLIP, GPSM1, CYP26B1, SVOPL, LILRB1, GSTA2, SH3BGRL, REG1A, HEYL, REG1B, ALAS2, HPX, IDNK, EID2B, IGFBP4, HMMR, KLRC4-KLRK1, SPATA22, ATP2A3, ARHGDIB, PODXL2, ALB, TNFSF10, TRAM1L1, DYNLL1, CNN1, PEX7, LY6H, CD14, MDFI, ALOX5, C1QC, LRTM2, AOX1, C4B, SKA1, HLA-DRA, SERPINA3, ADA2, KIF12, GPR173, DEFB1, TUBA4A, APOA2, PRDX3, GIPC3, MRLN, NES, TGFBI, ECRG4, CKAP2L, BIRC5, VWA1, UCP2, PAX4
